Paper: PMC10942772
Source: Rummagene, which extracts columns of genes from supplementary tables. Genes are given as human symbols even where the study used another organism, and not in the table's order.

Column: additional_file_1_ycae013.docx-0-Sample_serial
Genes (12): CENPX C6 C3 SEMA4D ATP5PF F5 C9 F2 UBA7 F3 CD80 NDUFA2
